Gene lists read by software from the paper's tables and supplementary files (Rummagene). Names were converted to human gene symbols, whatever the organism studied; row order is not kept.

Genes (8): EZH2, KRAS, MSI2, MYC, SETD2, SMAD5, SREBF1, SUV39H1
Column: nihms-1629319.nxml--Regulator
Caption: BCAT is regulated by oncogenes and tumor suppressors in cancer cells, leading to tumorigenesis (**Table 1**)  Regulation of proteins in the BCAA metabolic pathwayHIF-1/2c-MycHIF-1MSI2SMAD5KRASPGC-1αSREBP1Mutant IDHG9aSUV39H1EZH2R-2-HG

Paper: PMC7606751
